Gene lists read by software from the paper's tables and supplementary files (Rummagene). Names were converted to human gene symbols, whatever the organism studied; row order is not kept.

Genes (184): INKA2 A2M CAND2 GRK3 GPM6B CYBB PLPP3 SLC24A3 TAF9B BIRC3 TNC PTBP2 CD53 REEP1 RBMS3 TAL1 SEMA3G CLEC14A SRGAP2 GRK5 LIFR ERG RCSD1 TDO2 GUCY1B1 MYBPC3 MAP1B DTX3 ACVR1 TGFBR1 ANGPTL1 CTHRC1 OLFML3 CARD6 SPN PCDHB16 MMP17 IL2RB NAP1L1 ALK LCK DLG2 CDH6 AMOTL2 UNC5D SPNS2 RHOH LOXL4 EVI2B RAB6B DNAH1 ADA LOC728392 MEGF9 HDAC7 GUCY1A2 ZNF304 LY86 LAMB1 ZEB1 ANKRD13D COL6A1 FERMT2 PCDHB12 ITGA8 RHOBTB2 IL7R ZFTA HLX AGAP2 CDON FAM117A ALS2 EPHB1 AASS MEGF6 HACD4 FUT1 TNXB FUT8 ADAMTS6 ITPR1 IKZF3 VIPR2 MX2 ATP2B4 CAVIN3 GNB4 ARHGAP29 TFPI PPT1 RENBP HMCN1 DISP1 LPAR6 DZIP1L UCP2 MBNL1 CD79A ANKRD35 ARHGAP15 CLIP3 SASH1 SERPINF1 ASAP1 LHFPL6 ZNF548 TMEM91 UBASH3B LOXL2 PHLDA3 SYNPO2 TRANK1 SAMD11 TGFB3 PREX1 FBXO17 TNFRSF19 LDB3 LOXL1 WFS1 OGFRL1 ITGA7 MAB21L2 CCN2 ADGRB3 DCHS1 ADARB1 KATNAL1 LAT2 TM6SF1 ANK1 PCDHB7 CD180 THBS2 ABCD2 GSAP PHLDB2 BICD2 PACS1 PIPOX CALU CYYR1 PABPC4L PGM5 GDAP1 CYP2U1 HMGCLL1 BLVRA GRIK4 PDLIM7 NACAD IL1RAP TGFBR2 PSTPIP2 CYBRD1 RECK PRKCQ ABCC1 VAT1 WDR19 CHSY3 EVA1A LDOC1 RYR2 LILRB1 CCBE1 OSTM1 SFXN3 RINL FHL1 GLI2 SCD5 FCHSD2 APCDD1 ALDH1A3 SVEP1 SLC43A3 LDB2 CCN4 PRAF2 EHD3 EFEMP2 JCAD
Column: 41467_2021_24470_MOESM7_ESM.xlsx-C4-Unnamed_3
Caption: Data 4

Genes (180): CYTH3 FILIP1L CEP128 CNRIP1 HOXC8 PDE7B SMURF2 ITGA9 DACH1 ESAM PARP15 FEZ1 TSHZ2 PTAFR BICD1 RTN2 PALD1 HSPB7 PRICKLE2 DAPK1 SCARF2 RTL8B PDLIM4 AFAP1L1 TSHZ3 PACSIN3 SLCO2A1 KLHDC7B PVRIG FAM234B SHFL BMERB1 CHRNE HHIPL1 SKAP1 TMOD2 PMP22 NCAM1 IRAG1 ENG WDR35 CYFIP2 ADAMTS5 NTN4 PXDN ST3GAL1 DTNA ELOVL5 PPM1K FIGN GPCPD1 TGM2 CPQ MAPK10 CHL1 RNF150 DYSF NRROS GPRASP1 CPED1 FBLN1 ADGRF5 TCF7L1 GPR132 KLHL6 TGFB1 PLXNB3 PLEK BST2 CORO2B AMIGO2 KRABD3 ETS1 YPEL4 CHST14 ZNF300 LAMA4 COL27A1 GPC6 TMEM45A ZCCHC24 TYRO3 ADAMTSL4 NXPE3 TMEM64 LYN ARHGAP20 TAF3 TGFB2 KLF7 CAMK4 SALL2 FOXO3 WWC3 IKZF1 GBP2 CSPG4 CD3D TDRD10 ADORA2A RASGRF1 STARD9 PDZD2 PHTF2 IRAG2 KIZ NCALD KMO GNAO1 LAMA2 BTK PDCD1 BACE1 SPART EHBP1 EML1 LSP1 ATP8B2 CAVIN2 HTRA3 RASGRP3 MITF SULF1 GPR4 SLAMF6 PTPRS GLIPR1 LPL PLEKHO1 PLVAP CLIC4 CLEC2D CD93 LTA TMEM71 PHF21A CD44 FBN1 SAMSN1 JPH2 COL6A2 HIVEP2 LBH ARHGEF10 KCNT2 SPRY1 JAM3 SPARC MMP16 PDGFC ZNF583 ITGAL SLIT2 CD74 MAMLD1 PDE7A NRXN3 ITIH5 NLRP1 ANKRD44 MB21D2 ZFPM2 ERO1B PDE4D CERS4 TLR4 ZCCHC18 AOC3 STXBP1 PLA2G4A ANKRD33B PDLIM3 PRDM16 LAPTM5 POPDC1 PTPN22 ADAM8 ZNF333 TESPA1 IL18R1
Column: 41467_2021_24470_MOESM7_ESM.xlsx-C4-Unnamed_4
Caption: Data 4

Genes (175): DNAJB5 SLA ABCA1 ARMC2 HTR7 CHST11 LSAMP PBX3 RAMP3 COL5A3 ITGA11 ENAH ARID5B CCDC69 NALF1 KIF3A APOBEC3G DPYD BRSK1 PLCG2 UBTD1 SH2D3C ENPP2 ITGAX AIM2 TLL1 SLC35G2 ARHGEF17 AP1S2 MSRB3 CBX6 CDK14 SHISA4 P2RY10 CHST15 COL4A5 NCKAP1L CMTM7 SCARA3 HIC1 MTCL2 TMEM156 RASSF5 CLMP SCN7A NKD1 BRD3OS TMEM108 RDX DPEP2 TEK APOLD1 FLNA ZNF671 ARHGAP6 COL15A1 KIAA1614 HAPLN3 ZBTB25 MAOB TGIF2 SELPLG NLGN4X PTPRB SYNM ARHGEF1 LAYN NFATC4 RILPL2 SNCA CSF2RB ZBTB46 FAM13C ZC2HC1A CD302 MYCT1 VCAN NAP1L3 GAS1 LCP1 C7 SLFN12L PTPN14 KCNH1 MEF2C IFIT5 IL16 MYO5A IL17RD PLEKHA2 TPST1 GNG2 ADGRL3 FMO3 MMRN2 TBKBP1 IQSEC1 MMRN1 ZNF189 TMEM67 GNB5 IFI16 ZNF568 COLQ SAMHD1 RAB39B S1PR3 FYN CASP4 DKK2 AIF1L SSC5D TNFSF13B SELENOM MAP3K12 TBC1D9 ZAP70 NDN ADAM33 PDE8B KIRREL1 CYP1B1 RIPOR2 RNF24 PARD6G CBFA2T3 VASH2 TTYH2 GASK1B HCLS1 SEMA6C ATP10D MID2 GJA4 PGBD1 MAP3K3 ADAMTSL3 UST LRRN4CL PRKD1 TBC1D10C KLHL29 RUNX2 CTIF TRAT1 CD109 ICAM3 PCDH12 RASL10B PDE10A MAP7D3 WWC2 P3H1 CHST3 QKI FAM78A ABCA6 PTGFR ANXA6 XAF1 MYH11 GBP6 POU2AF1 RHOJ PLEKHO2 P2RY8 GRB10 PTGER3 DNM3 TRIM17 MRGPRF WDR17 PEAR1 TBXA2R CD4
Column: 41467_2021_24470_MOESM7_ESM.xlsx-C4-Unnamed_5
Caption: Data 4

Genes (180): MFGE8 CFI IKBIP KCNN3 RFTN1 SP140 TMTC1 GBP4 EOGT CLIP4 MEIS1 VGLL3 PRSS23 PNMA8B CACNA1H SLC16A4 HSPG2 FGF13 NTM GLIS2 ITGB3 TMC8 SIT1 ZNF543 FYB1 FKBP7 PRKCB MCAM F2R NES PRICKLE1 NCKAP5L RBPMS TMEM26 PHYHIPL PODXL MUSTN1 DOCK2 CEP170 PARVB ARRB2 NRP1 FNBP1 CBLB SLC4A8 SYNDIG1 KCTD7 FAP SSH2 ARHGAP31 ABLIM3 GATA2 MMD SASH3 GDF6 FIBIN CFP GLCCI1 TOR1AIP1 LIMCH1 AKAP13 TYRP1 C3orf18 NTF3 PARP8 MN1 PPP1R12B SH2B3 ABCA4 SEC14L1 CD37 PCED1B BTN3A1 ZNF792 WWTR1 DSEL ERMN ZDHHC15 COL18A1 DOCK10 IGF1 TRPC1 CD6 NINL TRERF1 PNMA2 FNDC1 PALM MYL9 STARD8 MDFIC RPS6KA2 PPFIBP1 PTGIS LRCH2 KIF17 TMEM150C DLC1 CCDC88A LRCH1 FGD5 SMO HERC5 SGIP1 DPYSL3 FGF2 MACF1 FLI1 IPCEF1 SP110 COL5A2 A4GALT MAGEH1 SPON2 FAM219A SLC22A15 HSPB2 TRIB2 DOK3 PFKFB3 BFSP1 TRPV2 SLC9B2 FBXL7 SLC2A6 PAM ATP10A CNOT6L AMPH APOB SNCG PTPRZ1 MAPK12 OPRL1 PTGES SERPINB9 GDF11 GIMAP1 GYPC C14orf132 SHROOM4 RASSF8 RNF213 MTSS2 TIAM2 CCDC3 FHL3 DAAM2 TRAF1 SH3BGRL FAM120C FMNL3 PPM1M CMYA5 OLFML2A SHISAL1 PHOSPHO1 TTLL7 ADPRH GIPC3 SCRN1 GDPD5 PIP4K2A DOCK4 HDC RGS9 CPT1C LMO2 ROR2 CCR6 RNF217 DIPK2B CD36 THY1 SYPL2 CRMP1 IFNAR2 THBD PLXND1 STMN3
Column: 41467_2021_24470_MOESM7_ESM.xlsx-C4-Unnamed_6
Caption: Data 4

Genes (180): MAN1C1 BAG2 SYNGAP1 ALOX5AP BNC2 ADAMTS3 PDZRN3 GNGT2 CEP120 RNF180 LRRC70 ADGRL4 GLT8D2 CMTM3 SCN1B FOLH1 DDHD1 SHISA2 ENPEP ST3GAL5 MMP2 ARHGAP30 CEP19 ATP11A CEP85L CX3CL1 PRPH2 PNMA1 PCDHGB7 GPR137B CNTLN CXCL12 FHL5 CALHM5 FNDC4 RAMP2 LAMC1 KCNH2 BCHE ANK2 TNS2 RUNX3 FAT4 CHRD LAIR1 TGFB1I1 GIMAP8 FGD3 BIN2 IGSF10 EVL B3GALNT1 COL6A3 MXRA7 LY9 NRN1 ALOX5 ST3GAL2 CCDC141 TNFAIP2 PPP1R18 PCDH17 GJC1 SACS CA5B KIF26B PRKCH ANKRD29 COX7A1 GSDME COL12A1 CYP4X1 CYSLTR2 ZNF829 ZNF528 DKK3 SHC3 ZMAT1 ATP8B4 TMEM200B TIGIT SPOCK2 VIM DIPK1B PAK3 C1orf54 CD3E NCF1 RGS19 RAB31 ADCY7 DACT3 FAM241A CDH11 PLCL1 LTBP1 CCN1 SAMD9L ACSL6 WIPF1 PLXNA4 PTPRC FCHO1 EVC EMILIN1 ARMCX2 EVC2 ADAMTS2 FADS2 GNAI2 PHYHD1 TRPC6 CREB5 SOBP NPR3 GMFG NUMBL ZNF831 RAB9B ADCY1 NBEA WNK1 GFOD1 GPRASP3 TENM1 SEMA7A TRPS1 CR1 KAT2B SPARCL1 FAM131B LRRC4B PODN FBXO27 SYNGR1 CREB3L2 LAMB4 COL14A1 CCR4 LIMS2 SNCAIP XKR4 FAM184A VWF VEGFC TRNP1 ADRB2 HEG1 ARHGEF4 TTC39C POLI OSBPL8 PIK3CD SORBS1 ELMO1 TMOD1 SWAP70 CDH5 TNFSF12 TTC7B TCEAL4 LTB SGCE SYNE1 ROBO2 OSMR FHIP2A TMEM131L RYR3 CXCR4 PLB1 LYL1 KIF3C ZNF559 CFL2 CHST10 LIMD2 IL3RA GIMAP6 CACNA1E
Column: 41467_2021_24470_MOESM7_ESM.xlsx-C4-Unnamed_7
Caption: Data 4

Genes (181): KL NABP1 BCAT1 ASPN UBE2E2 PDGFB FAM124B KLHDC8B ZNF467 SLC25A53 CARD11 PIK3R3 ROBO1 SLC66A3 LAMB2 SPEG RABGAP1L GNG11 CD72 SDK1 STON1 PKNOX2 NUAK1 IRF2BPL GPM6A SDC3 CORO6 RUBCN ATRNL1 SEMA3D BSN ADH1B CTSK EMCN ARMCX3 SEC14L2 REM1 TMEM140 SAMTOR TCF21 IL10RA SIGLEC10 KANK2 DSTYK F8 SLC12A4 ARMH4 SLC22A17 HSD17B6 ADGRE2 CRISPLD1 SLFN12 TMEM43 DENND5A DOCK11 TUB SHANK3 TSPAN9 ARHGAP23 JAKMIP1 SV2A ST8SIA4 MYO1G COLEC12 PRDM6 FBXO41 ARSG ADGRA2 LCP2 IGFBP7 RIMKLB TAGLN TSPAN2 PLCB1 TUBB6 C21orf91 NRP2 TBC1D19 IL12RB1 APBB1 OLFML1 ANO2 PEA15 PCBP3 ARHGAP10 NAV3 C1orf216 BEST1 CHSY1 KANK3 SNN LAX1 NOTCH4 C1QTNF2 FRY ANO6 DBN1 STAT5B RYR1 MAFB EID1 DEGS1 RAB3C CYRIA SLFN5 EPAS1 MERTK OAS2 PDZD4 SCPEP1 TIMP3 LRP1 PLEKHH2 SNED1 LMOD1 MYCBP2 SRGN PSTPIP1 RCBTB2 PCDHB5 NAP1L5 KCNMB1 ZBTB47 S1PR1 DPYSL2 INHBA PDCD1LG2 SAMD4A MAPK11 GOLGA8B WAS FLT1 NCOA1 IFFO1 ULK2 LTBP3 SLC29A1 ENTPD1 BLOC1S6 RAI14 ZNF469 PPP1R14A ABTB3 ZNF449 NLGN1 S1PR4 ADGRG6 ADAM23 TSPAN18 FZD4 BCL6B RHOBTB1 ZNF618 CD247 DDR2 CXCL6 KCNE4 RERG PDZD7 VASH1 STK3 LYNX1 CD5 SNX29 BOC BCL6 CTSO KDR TCAF2 CLEC7A RBPJ LGALS1 CERCAM RAB23 GPR155 SLAMF1 SOX7 KCNA3 HECW2 FAM229B SGCD
Column: 41467_2021_24470_MOESM7_ESM.xlsx-C4-Unnamed_8
Caption: Data 4

Genes (180): ADAM19 MEIS3 RBPMS2 RELN ADAMTS1 CYP7B1 TRIM22 FOXC1 LRRK2 ADAM12 SCUBE3 ADCY4 CAVIN1 CRIP2 TTC28 IFI44 PLN ZDHHC17 NLGN3 RORA ZNF512B RAI2 IGFBP5 C1orf198 CNGB3 TMEM273 PHACTR1 FKBP10 GRAP2 NHSL2 ZNF804A DENND5B LPCAT1 CNTN1 RAPGEF4 EVI2A PLIN4 ITGAV P2RY14 STK10 APBB1IP NEGR1 GAB3 MRC2 GRAP DENND3 IFIT3 ZNF154 DSE SUSD3 CELF2 RTL5 PARVG JAZF1 B3GALT2 WDFY2 PREX2 GPR65 LDLRAD3 STOM LY6E PTPN13 AGO4 CSGALNACT2 CD80 SLC6A16 INPP5D FAM124A EFS CNTNAP3B PGR CACHD1 SIRPG WASF3 RASA3 MCFD2 CD81 SH3TC1 TRAF3IP3 TAFA5 ODF2L NECAB1 RGS5 RIPOR1 CA11 SNX29 BATF3 AFF3 ASPA ADGRB2 CNN3 ADAMTS8 PDGFRB KIF21B CADM1 TMEM47 CD96 PDPN DIP2C ZNF25 EFHC1 SLC16A2 PLAAT3 ITGA1 SHC2 IRAK2 CCDC102A SIRPA ATXN1 PLCD4 FOXF1 PLPP1 RASAL3 GRIP2 ELN PCNX1 RUSC2 RFLNB TNFRSF1B MAP4K2 RASGRF2 SNRK LEF1 CAV2 TLN1 C1S ROBO4 RASL12 TNFAIP8 IFI44L TUBG2 PLTP ARHGEF25 PLPPR4 COL4A2 MUSK GPSM3 WDPCP DRAM1 RHBDF2 ARHGEF3 PLEKHA4 MRAS KCNJ8 NID1 BHLHE22 APH1B TSPAN4 DOK6 MCC SLC9A9 PATL2 SLC6A6 USP13 NCOA3 PALLD MAF FBXO44 PXDC1 GABARAPL1 SNX18 ACSS3 TESC IL18RAP ACAP1 SLC38A2 STK32B STAT4 MYLK ANKRD6 SPIRE1 NFASC CYTIP ADGRD1 SP100 MPP2 NR3C1 FBLN5 CCDC102B MAP3K8
Column: 41467_2021_24470_MOESM7_ESM.xlsx-C4-Unnamed_9
Caption: Data 4

Genes (6): PGGHG FREM1 PPP1R3F TMEM25 FABP6 CCL25
Column: 41467_2021_24470_MOESM7_ESM.xlsx-C5-List_of_genes_in_cluster_5
Caption: Data 4

Genes (6): MGAM MLXIPL TRIM50 CD101 CA9 MTTP
Column: 41467_2021_24470_MOESM7_ESM.xlsx-C5-Unnamed_1
Caption: Data 4

Genes (5): CNDP1 REG3G ITLN2 CABP7 C17orf78
Column: 41467_2021_24470_MOESM7_ESM.xlsx-C5-Unnamed_2
Caption: Data 4

Genes (5): F7 DPEP1 TM4SF4 PKD1L3 NXF3
Column: 41467_2021_24470_MOESM7_ESM.xlsx-C5-Unnamed_3
Caption: Data 4

Genes (5): LCT KCNJ13 CREB3L3 ALDOB RBP2
Column: 41467_2021_24470_MOESM7_ESM.xlsx-C5-Unnamed_4
Caption: Data 4

Genes (5): KCNJ3 NTS LMO4 DSG3 NPNT
Column: 41467_2021_24470_MOESM7_ESM.xlsx-C5-Unnamed_7
Caption: Data 4

Genes (28): CLMN MMUT MARS2 USP54 NIPAL1 NAT1 ARL6IP1 ZSWIM5 MLXIP TRIM2 SRPK1 FAR1 UGT1A10 A1CF DTWD2 PLEKHH1 GALNT1 CLIC5 TC2N ARHGAP32 ERLIN2 NARS1 CARMIL1 ATP9A CAST DARS2 PHLPP2 NXPE2
Column: 41467_2021_24470_MOESM7_ESM.xlsx-C6-List_of_genes_in_cluster_6
Caption: Data 4

Genes (27): STIL FMN1 ZNF440 FERMT1 PPP1R9A AVL9 ME2 UGT8 EFNB2 TOX3 PFKFB2 FUT4 IARS2 SREBF2 GAREM1 AMACR MOB3B IFT70A FAT1 PKP2 ATP1B1 KRAS SLC41A2 GPD2 MIER3 CDC50B PATJ
Column: 41467_2021_24470_MOESM7_ESM.xlsx-C6-Unnamed_1
Caption: Data 4

Genes (27): RPE TM9SF2 NSD2 KCNK1 SAMD12 CERS6 GNPTAB DLAT ERMP1 SLC10A5 NIPSNAP3A HOOK1 CDKL1 DYRK2 ITGB6 PLCH1 MTNR1A SLC25A43 PTBP3 TMEM144 SERINC5 HOXA6 TM9SF3 ACVR1C SLC36A1 PRPS2 CYP51A1
Column: 41467_2021_24470_MOESM7_ESM.xlsx-C6-Unnamed_2
Caption: Data 4

Genes (25): GPR160 SCN8A MYO10 PPARA ABO FNBP1L JPH1 DDAH1 PIP5K1B PIGN CMPK1 LNX2 PEX13 SOCS6 KCNJ2 GFM1 SIPA1L3 ENTPD5 SMIM15 LIMA1 MIPOL1 PRKACB ZNF664 ETNK1 ALDH6A1
Column: 41467_2021_24470_MOESM7_ESM.xlsx-C6-Unnamed_3
Caption: Data 4

Genes (28): MICAL2 GPSM2 SNX30 OMP NR5A2 IGSF3 SLC67A2 NDUFS1 FSIP2 NDFIP2 CRACD CCDC47 PRDX3 PLEKHB2 NECTIN3 MYO1E PRELID3B PI4K2B FRYL NR3C2 CTBP2 WASL CIPC NAPEPLD GK5 SYTL2 EHHADH GIPC2
Column: 41467_2021_24470_MOESM7_ESM.xlsx-C6-Unnamed_4
Caption: Data 4

Genes (28): MAP7 FAM110C HCN3 TRIM36 KIAA1671 PLEKHA7 ATP8A1 CLDN12 GNA11 PTPN3 CTNND1 PRRG4 NCEH1 SLC39A14 BCKDHB KIF16B CCDC112 GMFB ANXA4 TJP2 FAR2 HNF4G FRK ACSL3 HNF4A APOOL PDE12 CNTNAP2
Column: 41467_2021_24470_MOESM7_ESM.xlsx-C6-Unnamed_5
Caption: Data 4

Genes (27): FBXO34 CD164 ZNRF2 LMTK2 LGR4 SPPL2A ZNF91 SACK1B HMGCR NHSL1 ABHD3 PCLO KLF3 TPD52 SLC38A1 SLC31A1 LMO7 MECOM SDHAF3 TMEM87B PDIK1L CORO2A MYO5B MBNL3 BEND3 GNPNAT1 OTULINL
Column: 41467_2021_24470_MOESM7_ESM.xlsx-C6-Unnamed_6
Caption: Data 4

Genes (28): AP5M1 MTM1 PCSK5 ATP7B SCP2 SULT1B1 FAM117B NUDT12 SOWAHC MAGI3 NCR3LG1 SHROOM3 SHTN1 SSTR1 GSKIP NOL4L FMO5 PERP ARFGEF3 GALNT3 RASSF6 MROH1 TOM1L1 DSP PPARGC1B SLC35G1 BRCC3 PARP4
Column: 41467_2021_24470_MOESM7_ESM.xlsx-C6-Unnamed_7
Caption: Data 4

Genes (28): TLCD4 AK7 DOP1B COA7 ABCD3 ZNF468 FHIP1A RAB3IP MYO5C ZNF823 IQGAP2 AGPAT5 SCIN PANK3 ANKEF1 RALGPS1 SLC35A3 KLF5 SGPP2 SLC35D1 REPS2 BRPF3 CNTN3 L2HGDH CD2AP ERI2 ZNF28 CCDC68
Column: 41467_2021_24470_MOESM7_ESM.xlsx-C6-Unnamed_8
Caption: Data 4

Genes (27): ATP8B1 PGGT1B MARVELD2 SOWAHB ZNF681 RASEF ZNF124 GALNT7 PLD1 F2RL1 MYORG EHF TSLIG3B CASP7 TSEN2 MET PAWR PLS1 CASK TMEM168 CAAP1 POF1B DSG2 AK4 SCAND3 TSPAN13 NAALADL2
Column: 41467_2021_24470_MOESM7_ESM.xlsx-C6-Unnamed_9
Caption: Data 4

Genes (24): DHFR KIF18A CCL15 SPC24 NIPSNAP1 KIF11 CCNB1 CDKN3 CLSPN CCNF FAM111B STIL TONSL PSRC1 MCM4 MCM2 KIF4A HROB CDT1 PCNA NUF2 UHRF1 PRIM1 RBBP8NL
Column: 41467_2021_24470_MOESM7_ESM.xlsx-C7-List_of_genes_in_cluster_7
Caption: Data 4

Genes (24): SUV39H1 CDC6 PRPF19 TUBA1B NSD2 MOGAT3 MYBL2 ECT2 NR1I2 EZH2 OIP5 HMMR CHTF18 TPX2 CIP2A AURKA CCNA2 CKS2 PRC1 CCNB2 FOXM1 FUT2 ASPM TRIP13
Column: 41467_2021_24470_MOESM7_ESM.xlsx-C7-Unnamed_1
Caption: Data 4

Genes (24): XRCC2 LIG1 DEPDC1B INCENP ADH6 NEK2 TUBG1 DNA2 UBE2T MKI67 TRAIP PLK4 EXO1 GINS4 TKT VDR CDCA3 KRT18 NCAPH RITA1 RAD54L ORC1 PAQR4 IDH2
Column: 41467_2021_24470_MOESM7_ESM.xlsx-C7-Unnamed_2
Caption: Data 4

Genes (23): DLGAP5 PARPBP C5orf63 MCM10 ESCO2 CKAP2L C21orf58 CHMP4C POLE2 GEMIN6 TK1 YBX2 BARX2 FANCI CENPN APTX CDC20 AUNIP SMC2 DSCC1 WDR76 NCAPG2 CCNE1
Column: 41467_2021_24470_MOESM7_ESM.xlsx-C7-Unnamed_3
Caption: Data 4

Genes (24): STX19 MRAP2 DEPDC1 MIS18A SGO1 KIF23 NDC1 TTF2 WDHD1 KCNK10 ERCC6L E2F7 ADTRP TMPO ZNF367 MCM8 NUSAP1 PRR11 BUB1 TACC3 VARS1 ZG16B AHCY BRCA1
Column: 41467_2021_24470_MOESM7_ESM.xlsx-C7-Unnamed_4
Caption: Data 4

Genes (24): KIF2C TYMS CDK1 CCDC150 KIF24 AGR2 CENPK CMTM8 HJURP DDC H3C8 GTSE1 E2F8 PUS1 CENPH RAD51 MELK PTTG1 RFC2 SPC25 KIFC1 UBE2C TTK AURKB
Column: 41467_2021_24470_MOESM7_ESM.xlsx-C7-Unnamed_5
Caption: Data 4

Genes (24): RAD51AP1 BUB1B FARP2 KIF15 GINS1 FEN1 POLQ CDC25A H1-5 PLK1 CENPA CCNE2 MAD2L1 WDR62 KIF14 DIAPH3 PCLAF RFC3 FUOM DDIAS RFC4 EGLN3 BRIP1 TMEM92
Column: 41467_2021_24470_MOESM7_ESM.xlsx-C7-Unnamed_6
Caption: Data 4

Genes (24): H2AZ1 LMNB1 CSK EPHA1 CENPE CDCA5 FANCA MND1 PKMYT1 ANLN KNSTRN BORA NDC80 RRM2 RNASEH2A PDZK1IP1 TOP2A RMI2 CDCA2 RAVER1 TICRR PAICS MRPS23 PECR
Column: 41467_2021_24470_MOESM7_ESM.xlsx-C7-Unnamed_7
Caption: Data 4

Genes (23): ASF1B RECQL4 SPDL1 CHAF1B CHAF1A NCAPG HES6 PBK RACGAP1 MCM5 MYO19 TEDC2 PYCR1 ESPL1 NEIL3 GJB1 KIF20A E2F1 SPAG5 E2F2 SAPCD2 EEF1E1 CENPF
Column: 41467_2021_24470_MOESM7_ESM.xlsx-C7-Unnamed_8
Caption: Data 4

Genes (22): HELLS RRP7A RDM1 ARHGAP11A SKA3 KNL1 ARHGEF39 CDC25C CEP55 GINS2 BRI3BP DTL BIRC5 SKA1 TMEM97 CDC45 SGO2 KNOP1 CLRN3 POC1A STMN1 ZWINT
Column: 41467_2021_24470_MOESM7_ESM.xlsx-C7-Unnamed_9
Caption: Data 4

Genes (14): AEBP1 AVPR2 FAM110D HIF3A EMILIN3 PGF SNTG2 CPLX1 CSRP2 PBXIP1 PTK7 RBP7 VTN HIGD1B
Column: 41467_2021_24470_MOESM7_ESM.xlsx-C8-List_of_genes_in_cluster_8
Caption: Data 4

Genes (12): USHBP1 SEMA5B SMTNL2 PTGER1 ADAMTS8 ALPL GPIHBP1 KAZN EXOC3L2 NUDT11 SAMD14 CST7
Column: 41467_2021_24470_MOESM7_ESM.xlsx-C8-Unnamed_1
Caption: Data 4

Genes (16): CHST7 PLA2G4C CBX7 GPR173 DCLK2 STC2 GNG7 ADAP2 GRAMD1A RAB11FIP3 CIBAR1 HSPA12B SOX18 C11orf96 C1R COX4I2
Column: 41467_2021_24470_MOESM7_ESM.xlsx-C8-Unnamed_2
Caption: Data 4

Genes (16): NOX4 PPP1R3F NPTXR KIZ ADAMTS10 HPD CHST14 NGFR JAG2 ISLR2 RRAGD BFSP1 LRP1 SYDE1 CTIF ADAMTS14
Column: 41467_2021_24470_MOESM7_ESM.xlsx-C8-Unnamed_3
Caption: Data 4

Genes (14): TMEM88 SMOX OLFM2 TRIM17 BGN KCND1 NPR2 OLFM1 SERPING1 ARAP3 VSIR PLAAT5 PTCH2 CEBPD
Column: 41467_2021_24470_MOESM7_ESM.xlsx-C8-Unnamed_4
Caption: Data 4

Genes (16): TRPC4 GABBR1 GPR17 CYGB APLNR EFNB3 ECSCR AJUBA C1QTNF9 NLGN2 CPXM2 RBP1 B4GALNT1 NPHP1 PTGDS APOL1
Column: 41467_2021_24470_MOESM7_ESM.xlsx-C8-Unnamed_5
Caption: Data 4

Genes (16): PHKG1 VWA1 IL15 FOXF2 TCEAL3 CCL14 GBGT1 CRTAP PPFIA4 AMPH ZNF559 MYOZ3 WDR86 NPR1 CDKN1C EGFLAM
Column: 41467_2021_24470_MOESM7_ESM.xlsx-C8-Unnamed_6
Caption: Data 4

Genes (14): NLGN3 CLEC11A PTGIR PROCR SEMA6B TSPAN11 EHD2 PGBD1 PCDHB5 TUBA1A C2 TMEM132C TBX2 BEND6
Column: 41467_2021_24470_MOESM7_ESM.xlsx-C8-Unnamed_7
Caption: Data 4

Genes (15): KRT222 CDIP1 PML FAM110B C10orf105 VSTM4 POU6F1 C2CD4C ATOH8 TMEM204 OLFML2A NOVA2 VASN PRRT4 SLIT1
Column: 41467_2021_24470_MOESM7_ESM.xlsx-C8-Unnamed_8
Caption: Data 4

Genes (13): IFITM3 PANX2 FAM162B LURAP1 ECM1 P2RY6 NCDN ATP1B2 CACNA1G CCM2L CYP27C1 C1QTNF1 ACKR1
Column: 41467_2021_24470_MOESM7_ESM.xlsx-C8-Unnamed_9
Caption: Data 4

Genes (12): GNPTAB ENPP1 MTMR8 GPRC5A ABCB11 SLC35D1 GPD2 PTPRK HSD17B12 SYTL2 PLPBP PCSK5
Column: 41467_2021_24470_MOESM5_ESM.xlsx-C1-Table_S2-I_List_of_genes_in_cluster_1
Caption: built (see Methods; and Supplementary Text). As expected, the IBD-Boolean implication network (IBD-map; Fig. **2**)  Data 2

Genes (11): PHLPP2 SLC41A2 CLDN23 GMFB APPL2 UAP1 FMN1 POC1B-GALNT4 EFNB2 ERMP1 NDFIP2
Column: 41467_2021_24470_MOESM5_ESM.xlsx-C1-Unnamed_1
Caption: built (see Methods; and Supplementary Text). As expected, the IBD-Boolean implication network (IBD-map; Fig. **2**)  Data 2

Genes (11): CLDN12 MET SEMA5A MIER3 PGGT1B GALNT1 SPPL2A MICAL2 CASP7 KIAA1217 AGPAT5
Column: 41467_2021_24470_MOESM5_ESM.xlsx-C1-Unnamed_2
Caption: built (see Methods; and Supplementary Text). As expected, the IBD-Boolean implication network (IBD-map; Fig. **2**)  Data 2

Genes (11): DYRK2 CCDC47 ABHD3 SCN9A PDHX SLC38A4 CROT FRYL GRAMD2B IMPA1 VANGL1
Column: 41467_2021_24470_MOESM5_ESM.xlsx-C1-Unnamed_3
Caption: built (see Methods; and Supplementary Text). As expected, the IBD-Boolean implication network (IBD-map; Fig. **2**)  Data 2

Genes (11): SLC36A1 CLIC5 IFT70A SLC16A1 SLC25A43 SNX24 NPY1R ANKH ACSL3 TMEM87B MYO10
Column: 41467_2021_24470_MOESM5_ESM.xlsx-C1-Unnamed_4
Caption: built (see Methods; and Supplementary Text). As expected, the IBD-Boolean implication network (IBD-map; Fig. **2**)  Data 2

Genes (11): ENTPD5 PLEKHA7 PLCB4 FSIP2 LMTK2 NAT8 NCEH1 KRCC1 CTSS TNS4 TSPAN13
Column: 41467_2021_24470_MOESM5_ESM.xlsx-C1-Unnamed_5
Caption: built (see Methods; and Supplementary Text). As expected, the IBD-Boolean implication network (IBD-map; Fig. **2**)  Data 2

Genes (9): SLC31A1 SCUBE2 SLC38A1 CRYBG2 AVL9 TLCD4 SLC46A3 DTWD2 RIOK3
Column: 41467_2021_24470_MOESM5_ESM.xlsx-C1-Unnamed_6
Caption: built (see Methods; and Supplementary Text). As expected, the IBD-Boolean implication network (IBD-map; Fig. **2**)  Data 2

Genes (11): B4GALNT2 ZDHHC13 ABCD3 ZNRF2 KIF13B RAP1GAP2 PRKACB DENND1B SREBF2 LYRM7 KRT20
Column: 41467_2021_24470_MOESM5_ESM.xlsx-C1-Unnamed_7
Caption: built (see Methods; and Supplementary Text). As expected, the IBD-Boolean implication network (IBD-map; Fig. **2**)  Data 2

Genes (11): NARS1 FAR2 NIPSNAP3A PLEKHB2 PDE8A KRAS NAPEPLD ZNF681 ELF4 SOCS6 CDKL1
Column: 41467_2021_24470_MOESM5_ESM.xlsx-C1-Unnamed_8
Caption: built (see Methods; and Supplementary Text). As expected, the IBD-Boolean implication network (IBD-map; Fig. **2**)  Data 2

Genes (11): ECHDC1 SLC35G1 CLCN3 FAR1 PARD6B GNA11 RSPH3 FBXO34 AKAP5 KDM1B ATP8A1
Column: 41467_2021_24470_MOESM5_ESM.xlsx-C1-Unnamed_9
Caption: built (see Methods; and Supplementary Text). As expected, the IBD-Boolean implication network (IBD-map; Fig. **2**)  Data 2

Genes (39): SPINT1 RAVER2 RORC CEACAM6 HIBCH ERLIN2 NUDT12 RALGPS1 L2HGDH ENTPD2 NR5A2 GCNT2 PLCB3 RAB11FIP1 LRRC1 NIPSNAP1 NUBPL SNX30 EXPH5 ALDH6A1 KIAA1671 CNKSR1 SPATA17 GDA FGFR3 CYP4F12 MYO19 MAST2 MCU ATP8B1 GIPC2 CDC42BPG DNAJC11 TFCP2L1 IGF2BP2 DQX1 SFN ZSWIM5 FAM117B
Column: 41467_2021_24470_MOESM5_ESM.xlsx-C2-Table_S2-III_List_of_genes_in_cluster_2
Caption: built (see Methods; and Supplementary Text). As expected, the IBD-Boolean implication network (IBD-map; Fig. **2**)  Data 2

Genes (38): SUCLG2 FMO5 CAMK2D SLC29A2 MUC1 FUCA1 PIGN TRAF4 SPIRE2 MTM1 OCLN BDH1 MCCC2 WASL TMEM220 COL17A1 CDCP1 KBTBD12 PDSS2 TMEM82 ARHGEF10L LGALS4 IL20RA IHH SPINK1 REPS2 DDAH1 CCNI2 DNMBP CCDC85C CEBPG BCAR3 SLC35A3 AXIN2 CASZ1 ERI2 CASP6 SLC30A10
Column: 41467_2021_24470_MOESM5_ESM.xlsx-C2-Unnamed_1
Caption: built (see Methods; and Supplementary Text). As expected, the IBD-Boolean implication network (IBD-map; Fig. **2**)  Data 2

Genes (40): ATP9A HADH SRPK1 FOXA3 INPP5J BEND3 ARHGAP32 LRATD1 EPS8L2 NDUFS1 CD24 LRRC19 HCN3 CEACAM7 SCIN SDCBP2 ATAT1 CCDC112 PHOSPHO2 PLBD1 TMEM97 TM4SF5 SYNJ2BP FAM177A1 MYO5C OR2A7 CLMN LRRC26 FLNB CD2AP SLC67A2 VDR ULK3 ZP3 TSPAN1 ABCC3 RAPGEFL1 PLA2G10 CMTM8 ARL6IP1
Column: 41467_2021_24470_MOESM5_ESM.xlsx-C2-Unnamed_2
Caption: built (see Methods; and Supplementary Text). As expected, the IBD-Boolean implication network (IBD-map; Fig. **2**)  Data 2

Genes (40): HADHB OMP NHSL1 SH2D3A LPAR5 PRELID3B SPAG16 SLC6A7 P2RY2 PTPN3 FAM3D LRRC66 FA2H CYP2C9 S100A14 SHROOM3 SLC44A1 ACVR1C HMGN5 ALPI DSC2 PPARA LRRC59 DLD TMC4 XYLB MMAA IDH1 SIDT1 TTC39A HPGD PLEKHH1 RPL10L REP15 ITPKA MAOA DEGS2 IDH3A SLC35F2 PDSS1
Column: 41467_2021_24470_MOESM5_ESM.xlsx-C2-Unnamed_3
Caption: built (see Methods; and Supplementary Text). As expected, the IBD-Boolean implication network (IBD-map; Fig. **2**)  Data 2

Genes (39): ATP7B RAB3IP SHTN1 PIWIL4 GUCA2A SEMA4G TMT1A GRTP1 DSP SLC35B3 DEFB1 UNG TMEM236 ARHGEF9 ATP2A1 SLC37A4 HGD PLXNB1 PDP2 PTK6 GFPT1 PAFAH2 SH3RF1 PPIP5K1 SLC22A23 FMO4 FASTKD1 ACSL5 PTGR3 AK7 MIA2 PDXDC1 JPH1 RNLS CNTN3 SLC25A13 EPHA10 LNX2 PDCD4
Column: 41467_2021_24470_MOESM5_ESM.xlsx-C2-Unnamed_4
Caption: built (see Methods; and Supplementary Text). As expected, the IBD-Boolean implication network (IBD-map; Fig. **2**)  Data 2

Genes (39): HUNK PROM2 ERLIN1 GPR35 TRIM2 TMEM164 ACSS2 IFT74 OCRL RIPK4 DLAT SOSTDC1 DAPK2 ARRDC4 FUT4 CAT TSEN2 LACTB2 PAQR8 FUT6 COXFA4L3 NUDT15 SLC35A1 BRME1 MEP1A PRRG4 DOP1B PRDX3 ALDH5A1 ANO9 SDHD SLC1A1 CAST TIMM8A BCKDHB USH1C SLC45A3 ACY1 NAT1
Column: 41467_2021_24470_MOESM5_ESM.xlsx-C2-Unnamed_5
Caption: built (see Methods; and Supplementary Text). As expected, the IBD-Boolean implication network (IBD-map; Fig. **2**)  Data 2

Genes (39): TMEM63A TESMIN MAPK13 FXYD3 EEIG1 PATJ TMEM144 NOXA1 GALNT7 ZNF774 LAMB3 TMEM192 CEP70 PLA2G12A DHX32 GCOM1 SH3BGRL2 CASK C6orf132 THNSL1 LLGL2 HNMT GATA6 NIPSNAP2 PANK3 HSD11B2 IGSF9 SGK2 MEP1B BNIP5 ZNF320 PRELID2 GAL3ST1 ELOVL6 EDN3 SERINC2 PRAG1 GOLPH3L PTPRO
Column: 41467_2021_24470_MOESM5_ESM.xlsx-C2-Unnamed_6
Caption: built (see Methods; and Supplementary Text). As expected, the IBD-Boolean implication network (IBD-map; Fig. **2**)  Data 2

Genes (37): STRADB ALDH18A1 ZFP62 SLC27A2 CALML4 IGSF3 SDR16C5 USP54 CMBL EPS8L1 ACVR1B B3GNT3 DISP2 DDR1 PLPP6 BRCC3 AMACR ZNF440 SIPA1L3 LIMA1 SMPD3 CCDC120 ESPN TUFT1 VIPR1 PARM1 SERINC5 SPINT2 GPR160 WARS2 CSTF2 ELMO3 LPCAT3 FARP2 ZNF311 RBM47 MLEC
Column: 41467_2021_24470_MOESM5_ESM.xlsx-C2-Unnamed_7
Caption: built (see Methods; and Supplementary Text). As expected, the IBD-Boolean implication network (IBD-map; Fig. **2**)  Data 2

Genes (39): HMGA2 NECTIN1 ALDH7A1 FARSB COBL TGFA ADGRV1 C4orf33 DARS2 TRIM36 PAK1 ERBB2 LAMC2 HSDL2 SDC4 GALE ADORA2B ZNF823 MMACHC LRPPRC EPHX2 VSIG2 BAIAP2L1 B4GALNT3 NAALADL2 MYB PFKFB2 DHRS11 SULT1B1 EGLN3 HK2 GNE MYORG KCNK5 KIF16B ENOSF1 MBOAT1 DNAAF5 SNX7
Column: 41467_2021_24470_MOESM5_ESM.xlsx-C2-Unnamed_8
Caption: built (see Methods; and Supplementary Text). As expected, the IBD-Boolean implication network (IBD-map; Fig. **2**)  Data 2

Genes (39): C3orf52 GLCE TRIM31 GLB1L2 HHLA2 CS FOXP4 LRP5 SLC5A2 PLD1 FHDC1 PRKCZ PIGF HSD17B2 PPARGC1B TM9SF3 ACSM3 LPIN3 FAM120A AKR7L MRPS35 CORO2A SLPI NECTIN3 ABR RHBDL2 EFCAB5 BRPF3 GSR PTPRF STK39 PAWR KRTAP5-1 GMNN MLPH ACOT11 SCGB2A1 CEBPA TUBAL3
Column: 41467_2021_24470_MOESM5_ESM.xlsx-C2-Unnamed_9
Caption: built (see Methods; and Supplementary Text). As expected, the IBD-Boolean implication network (IBD-map; Fig. **2**)  Data 2

Genes (77): ZNF57 PEX26 ESRRA ZDHHC23 ACAD10 TPMT ERGIC1 PECR LSM4 PARS2 EFNA3 SPR SPMIP4 HECTD3 BKGD TYSND1 MLX NR2C2AP ZNF768 CANT1 ALKBH7 GATD3 PROC TMEM59 PDE6A UQCR10 BAD COX6B2 ATP5MK ZBTB3 IL17RE EFNA4 VSIG10 UQCRC2 UQCC3 PWWP2B CCHCR1 CHMP4B P2RX4 PRDX2 MIGA2 ENDOD1 LANCL3 LCMT1 SLC39A4 SLC25A34 PPP2R3A OCEL1 VDAC2 MKKS CRLS1 IGSF8 GPD1L MIX23 EHHADH BZW2 TMEM106C MRPS34 SATB2 MRPS7 METTL18 HNRNPAB ABHD11 TSKU SMPD2 SSH3 SARS2 MRPS12 HDHD3 ZNF622 CHCHD3 TSTD1 PEX7 CYB561 AFG3L2 VDAC1 TMEM44
Column: 41467_2021_24470_MOESM5_ESM.xlsx-C3-Table_S2-V_List_of_genes_in_cluster_3
Caption: built (see Methods; and Supplementary Text). As expected, the IBD-Boolean implication network (IBD-map; Fig. **2**)  Data 2

Genes (78): MRPL1 DECR2 SH2B1 CNPPD1 RCCD1 ETFDH HR TST ACOT13 STBD1 BAK1 FH SPECC1 TMEM60 MMP15 CPT2 ZSWIM1 CISD1 ATP1A1 ZDHHC12 HOXB5 TMEM177 GLTP ACOX1 CHCHD10 KLHDC9 MAP2K6 ATP5F1D NCKIPSD NADSYN1 ERAL1 GOT1 ARAF MRPL21 PCTP BSG HMGCL VAMP8 CYC1 DBI RPS6KA6 TMED6 RPIA DGCR2 CFAP68 ASL SULT1A1 SUOX GBA2 GATB SCAMP2 MYO1C NEK3 LSR BLCAP B4GALT4 NAXE MT1E RDH5 LRR1 LETM1 AP1G2 ATP5PD PHF7 ZBTB7B MAD2L1BP ACADS PYGB EPB41L4B MRPL12 TLCD1 MTIF2 ECSIT GSTM4 NDUFA12 MPDU1 PANK1 GALM
Column: 41467_2021_24470_MOESM5_ESM.xlsx-C3-Unnamed_1
Caption: built (see Methods; and Supplementary Text). As expected, the IBD-Boolean implication network (IBD-map; Fig. **2**)  Data 2

Genes (78): LGALS3BP SPPL2B SAMM50 PAK4 BAG1 OAF POLR2F TXNDC17 CPA6 OSBPL7 RAB32 BPHL ZBTB7A AXIN1 MYO1D STYK1 EIF6 COX7C MRPL37 GLB1 IDH3G HCCS PCBD1 ETHE1 GSTK1 NDUFA9 SIRAL1 TCEA3 NMNAT1 NDUFA8 ACO2 AUH EBP RPL22 AK2 AKR1C2 NDUFB8 TLN2 TNK1 ZSCAN16 GAK RPUSD2 CAPN5 MCRIP2 DBNDD2 MLYCD SPRING1 PAQR5 SLC27A4 APEH PPA2 SLC2A8 GPI BTBD2 SDHA MRPS22 EPB41L1 B3GNT8 ISCA2 STK16 SDHC MACROD1 TMEM14B MPND TTLL12 ZNF629 PTRHD1 OXSM DCTPP1 SLC16A5 SLC25A23 DAB2IP MRPS18B LGALS9 AKR7A2 MRPL48 SCO1 FHIP1B
Column: 41467_2021_24470_MOESM5_ESM.xlsx-C3-Unnamed_2
Caption: built (see Methods; and Supplementary Text). As expected, the IBD-Boolean implication network (IBD-map; Fig. **2**)  Data 2

Genes (77): ATG4D UNC13B CTSA MRPS33 WFDC2 ATP5F1C MAPK3 SMPDL3B HDAC11 POLDIP2 PACSIN2 C6orf136 REPIN1 ALDH2 COX5B ATP5F1A COX8A MPST CDK18 SH3BP1 MKRN1 KCTD5 MRPL15 CIB1 UQCRH TDP2 GRAMD4 COX10 DOK4 NUDT16L1 ASB13 ARRDC1 KLC4 PTGR2 UGP2 GTPBP6 ARV1 SLC26A2 IMPA2 HDHD5 GSTZ1 MTCH2 GOLM1 CLN3 NUDT8 ETFA LGALS3 NDUFS3 NT5C PGM1 IFRD2 TSPAN3 HOOK2 CC2D1A HIGD2A RASSF7 COX5A IMMP1L CPT1A SLC25A38 NEU4 AQP8 ADCK2 AHCY BOLA3 ATP5MC1 METTL2A SLC25A6 VTI1B MACIR FHIT HMGCR REEP4 FCSK MMP28 SQOR HEBP2
Column: 41467_2021_24470_MOESM5_ESM.xlsx-C3-Unnamed_3
Caption: built (see Methods; and Supplementary Text). As expected, the IBD-Boolean implication network (IBD-map; Fig. **2**)  Data 2

Genes (78): DDT ECI1 FAM162A ATP5IF1 RPH3AL GPRC5C PRKAB1 ZNF575 TUSC2 PARD3 CA7 PHYH C15orf61 NDUFB4 PRRG2 CTDSPL CA2 NECAB3 VILL SLC35A4 COX6A1 CKB RPS6KA1 PCK2 PGAP2 SAMD13 FABP1 COQ5 SYT7 SLC25A39 RIDA MRPS18A SLC35D2 AIMP2 CMAS LPCAT4 SLC25A11 CAMKMT ATP23 FAAH NHEJ1 CFDP1 SEPHS2 ABHD14B NDUFAF4 MAGIX FOXD2 MRPL13 CCNJL SDSL AIFM2 UQCRQ SLC35C1 PINK1 STEAP3 THAP4 MRPL4 ARF3 TP53I3 ECH1 IMMT MRPS11 LFNG SLC39A11 SLC17A5 PAPSS2 CLDN8 SPHK2 PRR5L TMC7 FZD5 FN3K NET1 GLRX5 TEX264 IVD PGAP3 AAMP
Column: 41467_2021_24470_MOESM5_ESM.xlsx-C3-Unnamed_4
Caption: built (see Methods; and Supplementary Text). As expected, the IBD-Boolean implication network (IBD-map; Fig. **2**)  Data 2

Genes (77): COX6B1 ITM2C UGDH DOLPP1 SFT2D1 SCAP RPP21 SLC26A6 ANKRD54 JUP SPRYD7 ATP5MC3 CSTPP1 CLTA CRACR2B IDH3B CLYBL GON7 MIPEP PPARG PGPEP1 GUCA2B RETSAT TPRG1L NDUFB10 ENO1 MCAT AHCYL2 HMG20B GHITM PEX11A TMEM129 MRPS16 SDHB MRPL16 ARHGAP44 LDHD TMEM98 RIMKLA SLC25A20 MRPL2 EIF3K NEDD4L ENTPD6 TMX2 TMEM63C NUDT6 ADCK5 HDGF RILP JPT1 ATPAF1 FAM171A1 APOO ZDHHC3 RCE1 CCDC24 C5orf63 TMEM53 MGST2 PXMP4 EML2 ITGA3 UQCRFS1 PIGU NDUFB3 TTC19 PPP2R1A RBKS TOMM40L EAPP SEMA6A CNNM2 PMPCA NEO1 TXN MGST3
Column: 41467_2021_24470_MOESM5_ESM.xlsx-C3-Unnamed_5
Caption: built (see Methods; and Supplementary Text). As expected, the IBD-Boolean implication network (IBD-map; Fig. **2**)  Data 2

Paper: PMC8275683 (part 2 of 5)
